Paper: PMC7046584
Source: Rummagene, which extracts columns of genes from supplementary tables. Genes are given as human symbols even where the study used another organism, and not in the table's order.

Column: 429_2020_Article_2038.nxml--Primary_antibody
Caption: Sections were pre-treated with 0.0**1**  Primary and secondary antibodies used in this studyBLBPBrdUDCXGADGFAPGSPCNAPH3
Genes (5): DCX FABP7 GAD1 GFAP PCNA
